Paper: PMC9069016
Source: Rummagene, which extracts columns of genes from supplementary tables. Genes are given as human symbols even where the study used another organism, and not in the table's order.

Column: DataSheet_2.xlsx-Table_S3-Unnamed_6
Caption: and 5.2% (25, 26), respectively. The details of the used SNPs are displayed in **Supplementary Table 1**  Click here for additional data file
Genes (30): ABO ADCY5 ARL15 BCL2 COBLL1 DNAH10 EYA2 FAM13A GCKR GRB10 GYS2 HHIP HMGA2 IGF1 ITIH3 KLF14 LYPLAL1 MACROD1 NKX2-6 PDGFC PEPD PPARG PTEN QKI RSPO3 SMIM29 TCF7L2 TET2 TRAIP VEGFA
